Paper: PMC12869200
Source: Rummagene, which extracts columns of genes from supplementary tables. Genes are given as human symbols even where the study used another organism, and not in the table's order.

Column: mmc1.docx-3-Targeting_gene
Genes (35): ACTB, AHR, AHRR, BAX, BCL2, BIRC3, CLDN1, CLDN3, CXCL8, CYP1A1, CYP1A2, CYP1B1, FOXP3, GAPDH, GATA3, HMOX1, IFNG, IL10, IL17A, IL1B, IL4, IL6, MUC1, MUC13, MUC2, MUC5AC, NFE2L2, NQO1, OCLN, RORC, TBX21, TGFB1, TJP1, TNF, TNFRSF1A
